Paper: PMC9807491 (part 1 of 2)
Gene lists read by software from the paper's tables and supplementary files (Rummagene). Names were converted to human gene symbols, whatever the organism studied; row order is not kept.

Column: 401_2022_2516_MOESM1_ESM.xlsx-Table_S3_GISTIC_amp-Unnamed_1
Caption: Supplementary file1 (XLSX 5109 KB)
Genes (6): LTV1, ZC2HC1B, STX11, PLAGL1, PHACTR2, SF3B5

Column: 401_2022_2516_MOESM1_ESM.xlsx-Table_S3_GISTIC_amp-Unnamed_3
Caption: Supplementary file1 (XLSX 5109 KB)
Genes (7): SNTA1, ACTL10, CBFA2T2, C20orf144, CDK5RAP1, E2F1, NECAB3

Column: 401_2022_2516_MOESM1_ESM.xlsx-Table_S4_GISTIC_del-Unnamed_1
Caption: Supplementary file1 (XLSX 5109 KB)
Genes (39): OR51A2, OR52I1, OR51T1, OR52E2, OR51I2, OR52J3, OR51G2, TRIM68, OR51G1, HBG1, OR51B4, OR52A1, OR51F2, UBQLNL, HBD, HBB, OR51M1, UBQLN3, OR51A7, OR51Q1, OR51I1, MMP26, OR51D1, OR51B2, HBG2, OR51E2, OR51B6, OR51E1, OR52D1, OR52I2, OR51A4, OR52A5, OR51V1, HBE1, OR51S1, OR52R1, OR51B5, OR51F1, OR51L1

Column: 401_2022_2516_MOESM1_ESM.xlsx-Table_S4_GISTIC_del-Unnamed_2
Caption: Supplementary file1 (XLSX 5109 KB)
Genes (51): LRRC55, OR4C6, TRIM51, OR5J2, OR5AP2, OR4C15, APLNR, OR4C11, OR8U8, OR5M8, OR5M9, OR5I1, OR5L1, OR5D13, OR5F1, OR5T1, OR8K1, OR5T2, OR8H3, OR4C16, OR9G4, OR9G1, OR5D16, OR5W2, OR5L2, OR8U1, OR5M3, OR8U3, OR5AR1, OR5D14, OR5M11, OR4A15, OR9G9, OR8I2, OR8J3, OR5AK2, OR4P4, OR8H1, OR10AG1, TRIM48, OR5T3, OR8H2, OR8K5, OR8J1, OR4A16, OR5AS1, OR5M10, OR5D18, OR4S2, OR8K3, OR5M1

Column: 401_2022_2516_MOESM1_ESM.xlsx-Table_S4_GISTIC_del-Unnamed_3
Caption: Supplementary file1 (XLSX 5109 KB)
Genes (34): KRT23, KRTAP9-8, KRT20, KRTAP1-5, KRTAP4-1, KRT12, KRTAP9-4, KRTAP9-3, KRTAP4-11, KRTAP3-1, KRTAP3-2, KRTAP1-3, KRT33A, KRTAP16-1, KRTAP4-2, KRTAP9-1, KRTAP3-3, KRTAP2-4, KRTAP2-2, KRTAP1-1, KRTAP4-8, KRT40, KRTAP4-3, KRTAP4-6, KRTAP4-5, KRTAP4-12, KRT39, KRTAP4-9, KRTAP17-1, KRTAP9-2, KRTAP9-9, KRTAP4-7, KRTAP2-1, KRTAP4-4

Column: 401_2022_2516_MOESM1_ESM.xlsx-Table_S4_GISTIC_del-Unnamed_5
Caption: Supplementary file1 (XLSX 5109 KB)
Genes (14): OR2J3, UBD, OR14J1, MAS1L, OR5V1, OR12D2, OR2H1, OR11A1, OR2B3, OR10C1, OR12D3, ZNF311, OR2J2, OR2W1

Column: 401_2022_2516_MOESM1_ESM.xlsx-Table_S4_GISTIC_del-Unnamed_7
Caption: Supplementary file1 (XLSX 5109 KB)
Genes (9): BPIFB6, DNMT3B, COMMD7, ASXL1, SUN5, NOL4L, MAPRE1, BPIFB2, C20orf203

Column: 401_2022_2516_MOESM1_ESM.xlsx-Table_S4_GISTIC_del-Unnamed_8
Caption: Supplementary file1 (XLSX 5109 KB)
Genes (8): CHMP4B, ZNF341, NECAB3, ACTL10, PXMP4, C20orf144, CBFA2T2, E2F1

Column: 401_2022_2516_MOESM1_ESM.xlsx-Table_S4_GISTIC_del-Unnamed_11
Caption: Supplementary file1 (XLSX 5109 KB)
Genes (23): VWA5A, OR8D2, OR8G5, OR8B3, ZNF202, OR10G9, OR8B8, OR6T1, OR8D4, TMEM225, OR6X1, OR4D5, OR6M1, OR10G4, OR8D1, OR8B12, OR10S1, OR10G8, OR8B4, OR8B2, OR8A1, OR10G7, OR8G1

Column: 401_2022_2516_MOESM1_ESM.xlsx-Table_S4_GISTIC_del-Unnamed_12
Caption: Supplementary file1 (XLSX 5109 KB)
Genes (25): LMBRD1, FAM135A, SMAP1, SLC17A5, EEF1A1, COL19A1, B3GAT2, KCNQ5, OOEP, COX7A2, MTO1, OGFRL1, RIMS1, KHDC1L, CD109, SDHAF4, ADGRB3, EYS, COL9A1, DPPA5, COL12A1, KHDC3L, CGAS, KHDC1, DDX43

Column: 401_2022_2516_MOESM1_ESM.xlsx-Table_S4_GISTIC_del-Unnamed_13
Caption: Supplementary file1 (XLSX 5109 KB)
Genes (21): OR4K5, OR11H2, OR4K2, POTEG, OR4K1, OR11H6, OR11H4, OR4K17, OR4K14, TTC5, OR4L1, POTEM, OR4Q3, OR4M1, CCNB1IP1, OR4N2, OR4N5, OR11H12, OR4K13, OR11G2, OR4K15

Column: 401_2022_2516_MOESM1_ESM.xlsx-Table_S4_GISTIC_del-Unnamed_15
Caption: Supplementary file1 (XLSX 5109 KB)
Genes (18): LRRIQ1, PAWR, PPFIA2, ALX1, PPP1R12A, ACSS3, MYF6, METTL25, TSPAN19, RASSF9, MYF5, PTPRQ, CCDC59, TMTC2, NTS, LIN7A, OTOGL, SLC6A15

Column: 401_2022_2516_MOESM1_ESM.xlsx-Table_S4_GISTIC_del-Unnamed_16
Caption: Supplementary file1 (XLSX 5109 KB)
Genes (15): SPANXN3, SPANXD, SPANXA2, SPANXB1, SLITRK4, UBE2NL, LDOC1, SPANXC, MAGEC2, SOX3, SPANXN4, SPANXN2, SPANXA1, MAGEC1, MAGEC3

Column: 401_2022_2516_MOESM1_ESM.xlsx-Table_S4_GISTIC_del-Unnamed_17
Caption: Supplementary file1 (XLSX 5109 KB)
Genes (31): OR2G6, OR2L3, OR14I1, OR2T8, OR2M7, OR2T12, OR2L2, OR2AK2, OR2T3, OR14C36, OR11L1, OR2W3, OR2T4, OR2M2, OR2M4, OR2M5, OR2T1, TRIM58, OR2T29, OR2T33, OR2M3, OR2T35, OR2T2, OR2T34, OR2T6, OR2L8, OR2T5, OR2T27, OR2L13, OR2T10, OR2T11

Column: 401_2022_2516_MOESM1_ESM.xlsx-Table_S4_GISTIC_del-Unnamed_18
Caption: Supplementary file1 (XLSX 5109 KB)
Genes (374): ZFAND5, EQTN, CCL21, IARS1, TMEFF1, IFNA17, VCP, SLC35D2, FRMPD1, CEP78, KIF27, POLE3, FANCG, ZBTB5, ZNF169, SLC31A2, SPATA31G1, RGP1, SUSD1, WNK2, ENHO, GAS1, SLC28A3, HACD4, ZNF510, CCDC180, DNAI1, GCNT1, CCIN, LRRC19, MUSK, PIGO, HRCT1, FGD3, SLC24A2, SPTLC1, BAG1, ZFP37, OR13C8, ZNF367, NAA35, TMOD1, FKBP15, TMEM38B, DNAJC25, ZNF782, UBQLN1, CHMP5, PIP5K1B, CCL27, FOXD4L4, IFNA6, SPIN1, SPATA31D4, OR13C2, SMC2, QNG1, SPATA31A7, TPM2, MSANTD3-TMEFF1, RORB, OR13J1, STX17, FOXE1, ABCA1, FKTN, FOXD4L3, GLIPR2, C9orf57, CNTFR, FRRS1L, PABIR1, B4GALT1, FOXB2, AGTPBP1, NR4A3, PTPDC1, NIPSNAP3A, TAF1L, TMEM245, DAPK1, PLPPR1, IFNA1, CD72, IFNW1, PTBP3, GKAP1, PTGR1, CCL19, CTSL, GNAQ, MYORG, SLC71A2, IFNA5, PTPN3, SPAG8, FAM120A, PTCH1, TSTD2, ZCCHC7, NUDT2, PHF2, DIRAS2, RIGI, CAAP1, KLHL9, MSMP, NUTM2G, OR2S2, SMU1, MOB3B, IFNA13, TRPM6, SPATA31E1, ABHD17B, DMRTA1, FOXD4L6, APTX, ERCC6L2, IDNK, SPATA31A5, NINJ1, SLC31A1, PTAR1, MAMDC2, UNC13B, TMC1, IFNE, SPATA31A6, FOCAD, OSTF1, NUTM2F, WDR31, PRKACG, GNG10, TMEM215, OMD, RUSC2, ECPAS, PPP3R2, NMRK1, RNF38, ZNG1E, SIGMAR1, CTSV, ALDOB, RMI1, ANKRD18B, ENTREP1, ISCA1, INVS, POLR1E, OR13D1, CARD19, NCBP1, RASEF, MTAP, XPA, SHB, MSANTD3, FSD1L, OR2K2, PRXL2C, NOL8, OR13C4, TOMM5, TLE4, TBC1D2, TJP2, OR13C3, IFNA4, S1PR3, RFK, HINT2, NIPSNAP3B, ALG2, ACTL7B, CCDC107, ZNF883, ARHGEF39, SPATA31A1, NTRK2, IFNB1, CKS2, IGFBPL1, VPS13A, NOL6, SUSD3, PLAA, GOLM1, KIAA1958, PRUNE2, FOXD4L5, IFNK, TEX10, ZNF189, TRPM3, TDRD7, SEMA4D, IPPK, TAL2, PALM2AKAP2, SECISBP2, FAM221B, EPB41L4B, NXNL2, GRHPR, CORO2A, CDK20, GNE, BAAT, ASPN, CDC26, SPATA31F1, EXOSC3, SYK, CDKN2A, ALDH1A1, RPP25L, DNAJA1, RAD23B, LPAR1, SPATA31C2, FBXO10, CAVIN4, FAM120AOS, ALDH1B1, DCAF10, ATOSB, DCTN3, SPINK4, STOML2, UBAP2, MELK, CLTA, SLC46A2, PGAP4, CNTNAP3B, ANP32B, GALT, INIP, GRIN3A, GNA14, HSDL2, MLLT3, TGFBR1, NANS, ZNF462, SNX30, C9orf153, OR13C9, ZNF484, NPR2, BARX1, MRPL50, RECK, COL15A1, AQP7, ANKS6, NFIL3, TEK, LINGO2, ELAVL2, ZNF658, CDKN2B, BSPRY, SEC61B, IFNA2, UBE2R2, AQP3, KLF4, IFNA14, CA9, RNF20, ARID3C, SHOC1, C9orf72, CREB3, FBP2, IFNA7, SPATA31A3, IFNA8, HSD17B3, DNAJC25-GNG10, SPMIP6, IFNA21, IFNA16, TRIM14, GABBR2, SLC44A1, IL11RA, HEMGN, SLC25A51, PCSK5, ZNF483, ANKRD20A1, C9orf152, SVEP1, TUT7, HNRNPK, UGCG, C9orf43, TUSC1, FANCC, PGM5, ZNG1F, AUH, GALNT12, NDUFB6, ABITRAM, IFNA10, TXNDC8, KIF24, NFX1, TXN, RGS3, AOPEP, C9orf85, DNAJB5, TRMO, BICD2, SPATA31C1, TLE1, ANXA1, APBA1, UBAP1, ECM2, TMEM252, CENPP, ELP1, SHC3, SMC5, FAM219A, PSAT1, GBA2, CNTNAP3, ROR2, PRSS3, C9orf40, PAX5, ACO1, FXN, TESK1, TLN1, HABP4, CFAP95, OR13C5, OR13F1, FRMD3, CTNNAL1, TRMT10B, CDC14B, OGN, ACTL7A, CYLC2, ANKRD18A, SPATA31D1, CIMIP2B, DCAF12, GDA, GADD45G, CEMIP2, PRPF4, CARNMT1, ALAD, HDHD3, ERP44, TOPORS, IFT74, TMEM8B, KLF9, RNF183, FBP1, SIT1

Column: 401_2022_2516_MOESM1_ESM.xlsx-Table_S4_GISTIC_del-Unnamed_19
Caption: Supplementary file1 (XLSX 5109 KB)
Genes (7): CSNK1A1L, SUPT20H, TRPC4, POSTN, EXOSC8, FREM2, UFM1

Column: 401_2022_2516_MOESM1_ESM.xlsx-Table_S4_GISTIC_del-Unnamed_20
Caption: Supplementary file1 (XLSX 5109 KB)
Genes (14): OR1E2, OR1A1, OR1A2, RAP1GAP2, OR1D4, OR1G1, OR3A1, OR1D2, SPATA22, OR1E1, ASPA, OR1D5, OR3A3, OR3A2

Column: 401_2022_2516_MOESM1_ESM.xlsx-Table_S4_GISTIC_del-Unnamed_23
Caption: Supplementary file1 (XLSX 5109 KB)
Genes (39): LCE5A, CRCT1, SPRR2B, CRNN, LCE3B, LCE4A, LCE1B, SMCP, LCE1D, LCE2B, KPLCE, PRR9, LCE6A, SPRR2A, SPRR2D, LCE3D, LCE2D, SPRR1B, SPRR2G, LCE3E, KPRP, LELP1, LCE1E, SPRR2E, LCE2C, LCE1A, SPRR4, LCE1C, SPRR1A, FLG, SPRR3, FLG2, IVL, HRNR, LCE1F, SPRR2F, LCE3A, LCE2A, LCE3C

Column: 401_2022_2516_MOESM1_ESM.xlsx-Table_S4_GISTIC_del-Unnamed_25
Caption: Supplementary file1 (XLSX 5109 KB)
Genes (5): KCNH5, PPP2R5E, GPHB5, RHOJ, SYT16

Column: 401_2022_2516_MOESM1_ESM.xlsx-Table_S4_GISTIC_del-Unnamed_27
Caption: Supplementary file1 (XLSX 5109 KB)
Genes (12): STAM, VIM, PLXDC2, TMEM236, CACNB2, HACD1, NEBL, MRC1, ARL5B, SLC39A12, NSUN6, ST8SIA6

Column: 401_2022_2516_MOESM1_ESM.xlsx-Table_S4_GISTIC_del-Unnamed_30
Caption: Supplementary file1 (XLSX 5109 KB)
Genes (30): NAP1L3, PABPC5, TENT5D, ITM2A, HDX, POF1B, SH3BGRL, APOOL, TAF9B, TGIF2LX, CPXCR1, CYSLTR1, GPR174, DACH2, PGK1, SATL1, RTL3, KLHL4, CYLC1, HMGN5, POU3F4, LPAR4, ZNF711, FAM133A, CHM, BRWD3, P2RY10, TBX22, PCDH11X, RPS6KA6

Column: 401_2022_2516_MOESM1_ESM.xlsx-Table_S4_GISTIC_del-Unnamed_32
Caption: Supplementary file1 (XLSX 5109 KB)
Genes (341): SLC13A3, DTD1, DSTN, NFATC2, ELMO2, KIAA1755, NDRG3, MAFB, TOX2, CST3, L3MBTL1, CCM2L, EMILIN3, ZSWIM3, VAPB, RIN2, NFS1, CSTL1, RALY, FAM209B, PEDS1, CTSA, OCSTAMP, TGM2, SLC32A1, GHRH, TTPAL, ACSS2, PI3, OSER1, BPI, ZNFX1, CSTF1, ASXL1, RBM12, RBPJL, BCAS4, PYGB, ARFGEF2, DSN1, BANF2, ACTR5, CD93, CRNKL1, NAPB, COMMD7, APCDD1L, TOP1, SPATA2, PROCR, RBBP9, DEFB119, MAPRE1, DEFB123, KIZ, YWHAB, OVOL2, OTOR, DNMT3B, POLR3F, POFUT1, DLGAP4, SNX5, GZF1, KCNB1, MYH7B, DUSP15, ZSWIM1, BPIFA3, STX16, BPIFB1, NNAT, SRC, CDK5RAP1, MANBAL, ZNF133, THBD, RAB22A, RBM39, SACK1D, CST1, SYNDIG1, SPTLC3, CST9L, PLCG1, EDEM2, CBLN4, CCN5, FLRT3, RIMS4, TTLL9, KCNG1, DYNLRB1, WFDC5, KCNK15, WFDC3, CASS4, SUN5, MAP1LC3A, EPPIN-WFDC6, GDF5, PKIG, TP53TG5, NCOA6, TASP1, ENTPD6, ADIG, ACSS1, SERINC3, SULF2, ISM1, EIF2S2, BPIFB4, NDUFAF5, BCAS1, CIMIP1, SNAI1, HCK, SDC4, GGTLC1, BPIFA1, WFDC11, LPIN3, MMP9, STAU1, PLAGL2, TLDC2, CST4, GGT7, SLC2A10, SRSF6, BTBD3, PEDS1-UBE2V1, SNRPB2, TRPC4AP, ZBP1, SEL1L2, RBL1, DZANK1, MACROD2, RIPOR3, PCK1, SEC23B, CST8, UBE2V1, ERGIC3, JPH2, SEMG2, ZNF217, FITM2, BPIFB2, NCOA3, NOL4L, UBE2C, UQCC1, PABPC1L, WFDC10B, ASIP, MYLK2, ZNF337, WFDC6, ABHD12, WFDC2, PXMP4, PAX1, MGME1, PTPRT, MYL9, DEFB116, SCAND1, SNX21, GTSF1L, RRBP1, EPB41L1, ZMYND8, RAB5IF, NEURL2, KIF16B, CPNE1, BMP7, SPATA25, TP53INP2, SPINT4, VSTM2L, VSX1, SMIM26, PPP1R16B, DEFB118, TP53RK, CD40, PHF20, RPN2, EIF6, ROMO1, PIGT, IFT52, SPO11, SLA2, WFDC12, APMAP, SEMG1, SCP2D1, SGK2, TOMM34, C20orf144, ID1, SLPI, C20orf203, CFAP61, EPPIN, CSE1L, BFSP1, TTI1, NXT1, MOCS3, NECAB3, KCNS1, DPM1, PIGU, MROH8, PTGIS, ATP9A, STK4, HNF4A, CBFA2T2, NINL, CHD6, CTCFL, ZNF335, PMEPA1, C20orf173, ITCH, DDX27, CTNNBL1, TGIF2, GINS1, MATN4, RTF2, ESF1, SAMHD1, RBM38, ARHGAP40, PCIF1, CNBD2, RPRD1B, PREX1, PDRG1, SYS1, DBNDD2, CYP24A1, BPIFB3, NKX2-4, FOXA2, RNF114, CST9, SSTR4, ACOT8, XRN2, SNTA1, PTPN1, HM13, DHX35, CST2, COX4I2, TSHZ2, INSM1, ADNP, GSS, WFDC13, PET117, MTCL2, PFDN4, BCL2L1, SPAG4, DEFB115, MYBL2, ADA, REM1, SACK1C, CHMP4B, SLC12A5, ZHX3, PLTP, DOK5, MCTS2, DEFB121, ZNF341, NPEPL1, BPIFB6, MIMS2, TPX2, PCSK2, GDAP1L1, SALL4, XKR7, GCNT7, TNNC2, AHCY, MMP24, ACTL10, CST7, CST5, BPIFA2, CEBPB, JAG1, ZNF334, R3HDML, BLCAP, NANP, NCOA5, FOXS1, LBP, WFDC9, MC3R, NKX2-2, DEFB124, SLC35H1, ZFP64, TFAP2C, FAM209A, CEP250, E2F1, RALGAPB, WFDC8, NAA20, KIF3B, B4GALT5, SLC24A3, TM9SF4, AURKA, DNTTIP1, RALGAPA2, SLC9A8, CST11, WFDC10A, EYA2, CDH22, SPINT3, RAE1, AAR2, PARD6B

Column: 401_2022_2516_MOESM1_ESM.xlsx-Table_S4_GISTIC_del-Unnamed_33
Caption: Supplementary file1 (XLSX 5109 KB)
Genes (1019): PPM1L, ADIPOQ, RAD18, VGLL3, IL17RB, CLDN1, ELP6, CCR8, QRICH1, SPCS1, TM4SF4, RARRES1, GPR149, ADCY5, UPK1B, MCF2L2, CTNNB1, CHST13, SETD5, NCK1, CCRL2, PDZRN3, MME, IP6K1, TBL1XR1, CGGBP1, COLQ, OSBPL10, PLCD1, CD200, TMEM44, IL1RAP, MSL2, TCTA, ATR, ACY1, CDHR4, PXK, BOC, PARP15, SENP2, MGLL, NRROS, IQCF2, SMCO1, ISY1-RAB43, TMPPE, PLXNA1, PSMD6, ITIH3, DENND6A, NGLY1, HDAC11, METTL6, SCN11A, TEX264, PCNP, RNF7, INKA1, COL6A6, ZNF501, GRIP2, ITGB5, OR5K4, ALAS1, WNT5A, CHL1, KCNMB2, USP4, RPSA, HLTF, GOLGB1, SLC7A14, PPM1M, ZDHHC23, GPR160, ZNF654, LAMP3, RETNLB, FANCD2, KNG1, IQCF5, EIF2B5, AZI2, CNTN4, AADACL2, ROBO1, PRSS50, LMOD3, EPHB1, CLDN11, PPP4R2, IQCF1, SEMA3F, RUVBL1, CNTN3, CCDC54, A4GNT, FBXW12, FAM107A, TPRG1, ZNF385D, NEK11, CISH, CCR5, CAPN7, LSAMP, GASK1A, LEKR1, TM4SF18, PLD1, IQCF3, SSR3, PROS1, PRKCD, TOMM70, CD200R1, ALS2CL, RBM15B, TMCC1, NSUN3, CCDC39, ARL6, THUMPD3, MOBP, UQCC5, SLCO2A1, ABHD14A-ACY1, MRPL3, NAALADL2, LZTFL1, MST1R, TMEM158, TRNT1, LSMEM2, CHDH, AMOTL2, ACAP2, SLC4A7, DPPA4, RTP2, CIP2A, OXTR, TLR9, RPN1, ABI3BP, SNX4, SLC6A11, HTR3D, ZXDC, ATRIP, UMPS, HACD2, MUC20, LRRC31, KCNMB3, ETV5, IGSF10, TRPC1, GSK3B, CAMKV, B3GNT5, NME6, GPR27, IFRD2, ZNF717, LRRC34, SRPRB, GPR62, ITIH4, KCNAB1, RPL29, PPP2R3A, BFSP2, EFCC1, PTX3, NME9, ITGA9, CCDC71, SLC6A6, DGKG, SAMD7, NPHP3, TNFSF10, RPL39L, CCR1, EFCAB12, ANO10, MYNN, DNAH12, GADL1, ZPLD1, FEZF2, PDCD10, UBE2E1, B3GALNT1, SLC33A1, SMARCC1, DCBLD2, SCAP, OTOL1, SLITRK3, RSRC1, ZIC1, TAFA1, LIPH, OR5H15, RPL22L1, DYNLT2B, CNTN6, CSTA, TNNC1, VEPH1, TIMMDC1, IL5RA, TMEM212, ZNF860, ESYT3, ZBTB11, DTX3L, FILIP1L, CMTM7, SLC41A3, SST, ZNF197, TASOR, TSC22D2, NISCH, NECTIN3, UBE2E2, ENTPD3, WDR49, ILDR1, ATP2B2, EAF1, CFAP20DC, SLC38A3, CSPG5, RPL15, RPP14, PHLDB2, CLDND1, POPDC2, SERPINI2, ARMC8, TMEM41A, APOD, TMIE, ALDH1L1, CAMK1, PTPN23, PEX5L, CDCP1, SLC25A26, ABHD14B, ZDHHC3, HES1, GRAMD1C, GHRL, ALCAM, NKTR, P2RY14, NCEH1, ATXN7, CEP63, HYAL2, CPB1, LRTM1, ROPN1, TNIK, RYK, SLC25A36, ZNF620, TRIM59, SEMA3G, NFKBIZ, CMTM6, ZNF445, PARP9, DZIP1L, SEC22A, GPD1L, TUSC2, PDE12, COPB2, FXR1, TM4SF19, PLOD2, TOPBP1, PARP3, ABHD10, C3orf80, DAG1, ASB14, PIGZ, PLSCR4, ZNF80, TTLL3, CPNE9, GOLIM4, ZNF621, GPX1, ACAA1, SH3BP5, GLB1, ZCWPW2, SLC9C1, CHMP2B, KRABD1, ATP1B3, VILL, OSTN, LNP1, RTP3, OR5AC2, DLEC1, COPG1, TRMT10C, CCNL1, CLCN2, TRA2B, PROK2, FSTL1, XIRP1, ULK4, CACNA1D, MON1A, CCR2, CYB561D2, PTPRG, PRR23A, SLC49A4, STT3B, OR5H1, WWTR1, TFDP2, NBEAL2, CEP70, CD96, CFAP91, EPHA3, SUMF1, FYCO1, COL7A1, DLG1, POMGNT2, RAB5A, PRRT3, JAGN1, EIF4A2, CELSR3, CD86, STIMATE, EFHB, SENP5, GATA2, SSUH2, ATP2C1, FAM194C, FAIM, SIDT1, ST3GAL6, IFT80, ABHD6, POC1A, POLQ, PDIA5, BTD, TIGIT, ZBTB20, ACTL6A, IL17RE, UBA3, SPICE1, PARP14, KLHDC8B, CACNA2D3, KLHL24, GYG1, SELENOK, SCHIP1, CRIPTO, ZBBX, TMEM42, EEFSEC, EIF4E3, TMF1, SKIL, CRYGS, DIPK2A, PLSCR2, PCOLCE2, DPH3, SCN10A, PARL, IGF2BP2, SNTN, DUSP7, ARIH2, ZNF35, IRAK2, YEATS2, DZIP3, MAPKAPK3, LSM3, CASR, GALNT15, LIMD1, RHO, GRM2, NICN1, CFAP100, IGSF11, IL20RB, ECT2, SLC35G2, WDR53, SCN5A, TREX1, RNF123, SYN2, ABHD5, CHRD, CHCHD4, ISY1, AMIGO3, TBCCD1, MORC1, OGG1, HTR3E, TMEM89, SLMAP, ARL13B, SHISA5, RTP4, RAD54L2, POGLUT1, ADGRG7, SMC4, ABHD14A, CLEC3B, LRRC3B, STIMATE-MUSTN1, ALG1L2, COMMD2, CMC1, TGFBR2, RAB7A, P2RY1, HCLS1, SHOX2, LMLN, P3H2, WDR5B, RBMS3, SOX14, CNBP, GOLGA4, SEC61A1, MLH1, ACTR8, KAT2B, ITPR1, USF3, DNAJC19, BRK1, ZNF589, EBLN2, RFT1, FANCD2OS, LAMB2, MCM2, GXYLT2, CCDC191, LRRFIP2, CLDN16, UBXN7, CLDN18, DHFR2, EPM2AIP1, CPNE4, SPTSSB, NMNAT3, AADAC, PLCL2, CCDC66, CCDC14, KLHL18, EXOSC7, ZBED2, ERC2, UBA5, MANF, XXYLT1, CCDC12, FLNB, FETUB, SLC12A8, DCP1A, UROC1, C3orf62, RFTN1, SPATA16, SLC22A14, ACOX2, C3orf70, WDR6, HEG1, RNF13, C3orf22, SUSD5, OXSM, UQCRC1, EAF2, STAB1, TFG, DALRD3, ATG3, MAP4, SLC51A, HGD, SLC9A9, HESX1, CPA3, OXNAD1, ZIC4, GLYCTK, STX19, TRAT1, PHC3, PLS1, FRMD4B, TMEM43, PRKAR2A, GNAI2, LRRC2, MASP1, HPS3, EIF2A, THPO, CHST2, EOMES, PIGX, GP9, GPR171, LRRC58, LRRIQ4, P4HTM, USP13, RASSF1, NEK4, PIK3CA, ANAPC13, MYL3, DRC9, DNAJC13, ARF4, CIDEC, EOGT, RARB, KPNA1, TKT, CADPS, SLC6A20, ZNF502, RBP1, EXOG, GFM1, SETMAR, SNRK, AHSG, HTR3C, ZNF148, ZNF662, CMTM8, FAM43A, MRPS25, ARPP21, PPARG, DYNC1LI1, KPNA4, ABCF3, SUCLG2, APEH, FAM3D, TXNRD3, RABL3, MRAS, MUSTN1, ROPN1B, SACM1L, DNAJB11, OR5H14, TGM4, SLC2A2, GMPPB, VIPR1, ATP13A5, IQCJ-SCHIP1, PRKCI, SGO1, ZBTB38, XYLB, TRAIP, TAMM41, TM4SF1, SYNPR, HHATL, FBXO45, TRANK1, NLGN1, EPHA6, MBD4, THRB, POLR2H, BHLHE40, TRIM42, CLRN1, P2RY12, DCUN1D1, CBLB, STXBP5L, BCHE, KALRN, ARPC4-TTLL3, CCK, CACNA2D2, ZNF660, ATP6V1A, SLC6A1, GORASP1, MIX23, HSPBAP1, RPUSD3, PODXL2, EHHADH, TRAK1, HRG, TMEM115, H1-8, SRGAP3, GHSR, WNT7A, PIK3CB, GK5, FNDC3B, MKRN2, RBM6, KIF15, PLXND1, TAFA4, CDV3, DNAH1, TAGLN3, FHIT, OR5K1, PAK2, C3orf38, SEMA3B, MYD88, RAF1, CNOT10, SI, GPR15, UBA7, CCDC80, GLT8D1, MUC13, DCLK3, MED12L, CRTAP, CAV3, CLSTN2, NR1D2, OR5H6, CHCHD6, SERP1, IFT122, MFSD1, LRCH3, ACAD9, ITIH1, STAC, PRR23B, DBR1, RYBP, RRP9, MTMR14, OSBPL11, GMPS, SEC22C, PLAAT1, HMCES, TBC1D23, EDEM1, ALG3, KIF9, TTC21A, ATP13A3, SEMA5B, GPR87, DAZL, ROBO2, PRR23C, PTH1R, TFRC, MST1, PAQR9, THOC7, MRPL47, GMNC, ANKRD28, IQSEC1, PRICKLE2, NPRL2, TIPARP, KIAA1143, OR5K2, BDH1, TMEM40, TOPAZ1, MYH15, KBTBD8, SLC35A5, LXN, ACAD11, LMCD1, MAGI1, ATG7, EPHB3, PLSCR5, TOP2B, HACL1, ZNF619, OR5H2, XPC, DNASE1L3, ERICH6, MB21D2, TADA3, ADAMTS9, IL17RD, GTF2E1, CCDC13, P2RY13, KLHL40, RAP2B, LRRN1, CCR9, IQCJ, GABRR3, SATB1, MYLK, IL17RC, FBXL2, HEMK1, DRD3, ZKSCAN7, CFAP44, NDUFB5, ABCC5, MISO1, DCAF1, CSRNP1, GUCA1C, NAA50, B4GALT4, NR1I2, ATP11B, SELENOT, PFN2, PLXNB1, CXCR6, GPR156, DOCK3, CFAP92, ACVR2B, IL12A, HHLA2, SFMBT1, FAM131A, CEP15, SLC15A2, CPN2, RIOX2, MAGEF1, XCR1, TWF2, UCN2, SEC13, LHFPL4, MFN1, CP, COL6A5, CCDC50, CX3CR1, HYAL3, SEC62, GNAT1, SLC25A20, CD80, RPL24, GRK7, GNL3, FRG2C, NT5DC2, SLC22A13, SPINK8, FYTTD1, RTP1, HTR1F, TMEM45A, FGD5, EIF1B, ST6GAL1, SERPINI1, H1-10, TMA7, GAP43, RFC4, PLSCR1, GCSAM, GP5, MRPS22, EIF4G1, GTPBP8, DNAJB8, OXSR1, ZBTB47, NEK10, HIGD1A, QTRT2, ZMAT3, MAP3K13, UTS2B, LRRC15, C3orf52, RASA2, COX17, KBTBD12, PDHB, NMD3, DHX36, ARPC4, CLASP2, BSN, TMEM39A, VWA5B2, MAP6D1, DHX30, ASTE1, ARL6IP5, NXPE3, NDUFAF3, NIT2, TMPRSS7, KLF15, POU1F1, WDR48, EMC3, GRM7, BRPF1, NCBP2, RAB6B, RHOA, SPATA12, ATP13A4, BTLA, LYZL4, ARL8B, CEP97, TMEM207, PHF7, BCL6, KLHL6, U2SURP, PCYT1A, CCR3, HRH1, PLCH1, OPA1, SLC25A38, PBRM1, NKIRAS1, IQCF6, RUBCN, FOXL2, CAND2, CPOX, PFKFB4, CYP8B1, XRN1, CDC25A, DVL3, LPP, CAMK2N2, FBLN2, IHO1, TBC1D5, CRELD1, EIF5A2, RBSN, ZDHHC19, RBP2, KCNH8, IMPDH2, CEP19, TTC14, FOXP1, SPSB4, TCAIM, MELTF, RPL35A, RNF168, PPP1R2, USP19, SS18L2, CCDC51, IFT57, PP2D1, NUP210, CAMP, CCR4, UBP1, SIAH2, FAM162A, RAB43, MLF1, PYDC2, COL8A1, LRIG1, LTF, LSG1, SENP7, TP63, PIK3R4, FGF12, ECE2, CRBN, C3orf49, CADM2, MECOM, OR5K3, VHL, DPPA2, PDCD6IP, TPRA1, TNK2, ZMYND10, ARHGEF3, FBXO40, STAG1, SUCNR1, AP2M1, SETD2, RPL32, TATDN2, MYRIP, CD47, ADPRH, GNB4, SLC26A6, PSMD2, APPL1, ACP3, SHQ1, ARL14, MUC4, TRIM71, TRH, ANKUB1, TEX55, TF, ACTRT3, BBX, NDUFB4, TSEN2, PLCXD2, NUDT16, IQCB1, KCTD6, AGTR1, RPL14, RBM5, MBNL1, SOX2, BAP1, ARHGEF26, HYAL1, VPS8, CCDC174, IP6K2, IMPG2, ARGFX, ABTB1, TMEM108, MCCC1, CMSS1, RMP64, WDR82, GBE1, PLA1A, ZNF639, PCBP4, KY, TIMP4, PXYLP1, NCKIPSD, AMT, PCCB, ARHGAP31, FOXL2NB, VGLL4, MITF, C3orf18, NR2C2, CD200R1L, CTDSPL, LARS2
